Gene lists read by software from the paper's tables and supplementary files (Rummagene). Names were converted to human gene symbols, whatever the organism studied; row order is not kept.

Genes (15): SLC22A25 SLC22A14 SLC22A10 SLC22A2 SLC67A1 SLC22A15 SLC22A16 SLC22A24 PLXNA2 SLC22A12 SLC22A23 SLC22A3 SLC22A31 SLC22A8 SLC22A5
Column: ijms-21-01791.nxml--Unnamed_0
Caption: shared metabolites among these transporters (Figure S1A) were noteworthy because of their tissue localization (**Table 3**)  Genomic localization and tissue expression of the SLC22 family. The following table describes the genomic localization and tissue expression patterns of all SLC22 members excluding the mouse-specific Slc22a19, Slc22a26, Slc22a27, Slc22a28, Slc22a29, and Slc22a30. Slc22a22 and Slc22a21 expression patterns described are from mouse [33,34]. (m) denotes expression patterns observed exclusively in mice. Tissue expression data in humans were collected from various sources and databases [4,24,34]. Expression is assumed from mRNA expression analysis, unless confirmed experimentally. A checkmark represents the presence of the specific transporter in a specific tissue. n/a: not applicableSLC22 TransporterSLC22A6OAT3OAT6SLC22A7SLC22A11URAT1OAT-PGSLC22A9OAT5UST6SLC22A13ORCTL4SLC22A17SLC22A1L, TSSC5BOCT2SLC22A4OCTN2FLIPT1FLIPT2, CT2Octn3, Slc22a9SLC22A1OCT2OCT3

Genes (16): SLC22A4 SLC22A5 SLC22A11 SLC22A9 SLC22A14 SLC22A1 SLC22A16 SLC22A6 SLC22A13 SLC22A15 SLC22A17 SLC22A25 SLC22A7 SLC22A8 SLC22A10 SLC22A12
Column: ijms-21-01791.nxml--Genomic_Loci

Paper: PMC7084758
